Gene lists read by software from the paper's tables and supplementary files (Rummagene). Names were converted to human gene symbols, whatever the organism studied; row order is not kept.

Genes (24): STAT4, STAT1, CCR8, IRF5, HLA-DPA1, HLA-DRA, HLA-DQB1, CCR7, CXCR5, CD68, CCR3, IL10, IL2RA, FUT4, CD79A, DCX, KIR3DL1, STAT5A, IL21, XCL1, IL17A, STIM1, ICOS, CD8B
Column: fphar-13-989655.nxml--Unnamed_0
Caption: was positively correlated with the main markers of each stage through the GEPIA database (**Table 4**)  The correlation between RAB6B expression and major genes of various stages of T cell exhaustionTex Prog1CXCR5ICOSMYBOAS1SELLSTAT1TCF7Tex Prog2ANXA2ITGB7MKI67Tex IntGZMAGZMBKLRK1PRDM1PRF1ZEB2Tex TermCD101ENTPD1

Genes (18): OAS1, TCF7, ITGB7, KLRK1, CD101, GZMA, GZMB, ZEB2, ANXA2, ENTPD1, CXCR5, STAT1, MYB, ICOS, SELL, MKI67, PRF1, PRDM1
Column: fphar-13-989655.nxml--Stage

Paper: PMC9478551
